Paper: PMC10235163
Source: Rummagene, which extracts columns of genes from supplementary tables. Genes are given as human symbols even where the study used another organism, and not in the table's order.

Column: OS-15-1677.nxml--Construct_No
Caption: To find an appropriate way of dynamizing hexapod circular external fixator on the tibia, **1**  The dynamization operations corresponding to each constructC1C2C3C4C5C6C7C8C9
Genes (7): C7, C6, C9, C4A, C3, C2, C5
